Source: Rummagene, which extracts columns of genes from supplementary tables. Genes are given as human symbols even where the study used another organism, and not in the table's order.

Genes (21): CAPN6 CCBE1 CCL27 CLEC11A COL4A6 COL9A1 FBLN2 FGF1 HLA-B IFIT1B IFIT3 KCNE1 LACC1 LGALS3BP LY6E MASP2 PLEKHF1 RASSF9 SERPINA3 TMPRSS11D USP18
Column: mv-v23-1081.nxml--Symbol
Caption: in their expression in the RLC compared with the WT mice are listed in **Table 1**  The list of up- and downregulated genes in the lens epithelial cells of RLC miceCLEC11ACOL4A6USP18LACC1CCBE1IFIT1BFBLN2HLA-BRASSF9CCL27SERPINA3Folh1LGALS3BPOasl2IFIT3LY6ECOL9A1PLEKHF1MASP2KCNE1CAPN6FGF1TMPRSS11D

Paper: PMC5987311
